Paper: PMC12892508
Gene lists read by software from the paper's tables and supplementary files (Rummagene). Names were converted to human gene symbols, whatever the organism studied; row order is not kept.

Column: 12864_2025_Article_12471.nxml-Table_1-Gene
Genes (9): RASD2 GNAQ KDM5B CD4 MAP2K1 GPR39 CTNNB1 SLC25A16 TSHR

Column: 12864_2025_12471_MOESM2_ESM.docx-0-Only_edgeR
Genes (34): GPR39 TBC1D2 C18orf32 CPQ KCNK17 MANBA NAA35 KDM5B SETD4 PHACTR1 LMOD3 SCN5A ADARB1 TTLL12 TMED2 PACS1 CTNNB1 AMPD3 GNAQ FYTTD1 RAD51B KCNJ15 TSHR GIMD1 LMTK1 SLC25A16 CD4 RASD2 RO60 SRSF3 TIMP3 MTHFD1L PLAGL2 SLC13A5

Column: 12864_2025_12471_MOESM2_ESM.docx-0-edgeR_AND_DESeq2
Genes (7): NOAZFP CYB5D2 CLDN23 MAP2K1 CSNK1G2 NDUFA5 TMEM63B
